Paper: PMC12751983
Source: Rummagene, which extracts columns of genes from supplementary tables. Genes are given as human symbols even where the study used another organism, and not in the table's order.

Column: 12935_2025_Article_4081.nxml-Table_2-Gene
Genes (20): GSAP, FUBP1, AFG2A, NUCKS1, KDM7A, NDC1, ATAD5, MIS18BP1, JMJD1C, PTPDC1, CDK12, KIF26A, BCOR, CDC42EP3, NSUN6, SHB, ESF1, CWC22, TMEM170B, MBD4
